Paper: PMC11513963 (part 3 of 6)
Gene lists read by software from the paper's tables and supplementary files (Rummagene). Names were converted to human gene symbols, whatever the organism studied; row order is not kept.

Column: pnas.2410830121.sd09.xlsx-PTS3-gene
Genes (286): RFX3 PRDM1 BACH1 ZNF816 KLF11 POU3F3 DMRT3 TCF7L1 ISL2 PRRX2 NFIB IRF2 NFIL3 EMX1 CDX1 MSANTD3 ZNF354A ZNF610 BHLHE40 MTF1 FOXH1 DRGX PAX2 ZNF768 CEBPG IRF9 ESRRA ZNF189 OVOL1 ZNF667 NR2F2 ZNF343 FOXD3 BARX1 RUNX2 NR2F6 THRA FOSL1 XBP1 PITX3 ZNF530 ZNF135 TBX1 ZSCAN31 ZNF76 NR4A2 ARNT2 IRF8 ZNF574 HOXA4 HOXD3 POU6F1 MLXIPL ZNF652 TFAP2A ZKSCAN3 ESX1 KLF6 ZNF528 NR6A1 RUNX3 TFAP2B TEF E2F6 ZNF460 TFAP2C ZNF354C HOXB7 NFIC ZBTB7C DMRTC2 DMRTA2 ZNF143 TFEC SOX4 BCL6 ZBTB7B NR5A1 FERD3L BARHL2 ZNF680 ZNF454 NKX2-2 ZBTB6 SOX2 ZNF282 ZBED2 NR2C2 KLF3 TFDP1 HES1 ZNF549 ZNF341 YY2 PROX1 MEOX2 BATF CEBPB MEF2B TBX21 NKX6-3 MEF2C ZNF669 PITX2 HNF1A HINFP EGR2 RFX1 HOXD11 ZNF75D SP4 PHOX2B SMAD2 ZNF449 TBX18 NFIX EN2 MNX1 TFAP2E ESRRB NR2C1 MEIS2 EGR4 GSX2 SIX1 BATF3 BCL6B ZNF410 ZFP14 RELA CEBPA ZFP42 ZNF320 ZNF274 TBX3 ATF4 NR1I2 MXI1 ZNF384 SP9 CEBPD KLF13 RXRG ZBTB33 POU6F2 REST HOXA2 NR1I3 TBX19 KLF15 NKX2-8 DLX1 ZIM3 MLX SOX9 ZNF257 ZIC5 HOXB6 HLF ZNF707 MYF5 RFX2 E2F8 ZNF684 NFATC4 EGR1 INSM1 TP63 ZNF692 NR3C1 ZNF382 OVOL2 MYOG FOXB1 RFX4 DBP EMX2 ZNF701 IRF5 TEAD4 MEF2A ZBTB32 ZBED1 PRDM9 TBX2 PBX1 BHLHE41 DUXA RXRB GLIS1 SIX2 IRF4 VENTX HOXB5 NR4A1 TFE3 TEAD1 MEIS3 HOXC4 TWIST1 NKX2-3 TBX20 LHX6 STAT3 USF2 ZNF93 ZBTB26 ZBTB14 HOXC9 HOXC11 VAX2 TEAD3 RFX5 PAX9 HOXB2 LBX1 PITX1 THRB NR2F1 PKNOX1 NFATC3 CDX2 TEAD2 HOXB13 PAX6 ZBTB12 ZNF140 TFAP4 VSX1 DMRTA1 DLX6 HOXD8 SOX15 STAT1 HOXC10 HOXA10 PAX1 TCFL5 RHOXF1 SP3 REL HNF1B HOXD10 EN1 SPDEF KLF2 PPARD ZBTB18 RORB JUNB MSC PDX1 GBX1 NR3C2 NKX2-5 USF1 OTX2 IRF7 RARA EBF3 EGR3 ZNF417 NFYA NFYC NFKB2 SOX10 RBPJ ZNF136 HOXB8 VSX2 ZNF263 VAX1 ELK3 LIN54 SP8 FOXC1 RORA JUND JDP2 ZSCAN4 KLF17 HOXB9 MEIS1 ZNF324 BARHL1 HOXA5

Column: pnas.2410830121.sd09.xlsx-FRPTC_PEC-gene
Genes (457): EMX2 MLX HSF2 NFIA FOXA1 POU4F1 SOX12 NR2C2 HEY1 RFX3 NR1D2 NFYB ESRRB ISL2 ZNF652 REST PROP1 PBX2 ZBED1 ZNF675 MSX1 RBPJ SCRT1 ZNF416 HOXC4 ZNF16 TBX5 POU2F2 VSX1 CTCFL PAX5 SP4 TCF21 ZNF324 ZNF708 BARHL1 KLF11 RFX5 SIX2 MAF NKX6-1 UNCX TGIF2 HOXC9 RELA TLX2 CREB3 SP5 ZBTB12 HES7 ZEB1 BSX ARGFX ZNF582 XBP1 ATF2 PITX1 HSF4 SP2 TFAP4 TP63 PLAGL2 ZNF549 LMX1B PAX4 ZNF214 PRDM9 ZNF282 ATF4 TBX21 ZNF682 ZNF530 POU3F2 IRF6 ZNF816 ZNF692 TFAP2E KLF16 CREB3L4 ZNF8 DLX6 NEUROD1 EOMES MYB CEBPG HOXD4 NFIC BARX2 OTX2 CREM GBX2 EGR2 HINFP ZBTB33 SNAI1 ZBTB26 IRF4 ZNF189 RHOXF1 TBX4 POU4F3 HOXA5 EGR3 POU6F2 RORB PKNOX2 SRY ZNF257 KLF3 E2F1 SOX13 FOSL1 FERD3L POU2F3 NR2F2 NFYA HOXD3 EN1 MLXIPL MITF HEY2 HOXB4 NEUROG2 RORC TWIST1 ZNF574 SPIC KLF5 MZF1 KLF15 ZNF331 REL ELF4 CLOCK SATB1 HOXB6 KLF4 NFATC4 MAFK FIGLA HOXA7 KLF14 ESR2 ZNF410 POU3F4 ZKSCAN3 ZNF354A GABPA PRRX1 NHLH1 CTCF BATF VSX2 KLF17 PAX6 ZBTB7A ZFP42 CREB1 HOXB2 MYF6 NFIX ZNF669 JUN E2F4 ELK4 ZKSCAN5 RAX2 JUND ZNF528 LHX6 TEF HES6 OLIG3 SOX9 SPDEF ZNF449 ZNF707 TBR1 MAX NR2C1 SOX14 ZIC5 NFKB2 PROX1 FOSL2 SNAI3 TBX3 POU6F1 TEAD1 PBX3 USF2 ESX1 OLIG2 MAFF MSANTD3 ALX3 POU4F2 MNT HIF1A ZSCAN4 ZNF24 BHLHE41 ZNF354C ZNF382 SIX1 ATF3 STAT3 YY2 THRB KLF10 ZNF85 TGIF1 NFIL3 ZFP57 ZNF384 MSC GRHL2 MEIS1 FLI1 NKX2-2 MYCN ETV5 MNX1 MAFA KLF13 TFEB SREBF1 FOS EHF ZNF75D MIXL1 E2F7 GLIS3 JUNB BHLHE40 ZBTB32 POU1F1 PAX3 SP8 NKX6-2 ERF EN2 NR3C1 HMBOX1 MYC GCM2 KLF2 TBP RFX7 MEIS3 ESR1 MXI1 BHLHA15 MSX2 SOX4 SNAI2 CEBPE LIN54 GSC SP9 MYF5 MEF2D NR1I3 ZNF680 ELF1 MEF2C TRPS1 SHOX BHLHE23 OSR1 ZNF343 NR5A1 POU3F3 ZBTB7C BHLHE22 LMX1A NR2F1 ONECUT1 HOXB5 CEBPB TBX15 EMX1 KLF6 PHOX2A ZNF317 TBX2 DBP HOXB13 FOXA3 BACH2 RAX LBX1 EGR1 BATF3 NKX2-4 SMAD2 PPARD RUNX2 ARNT2 KLF1 ZNF148 HNF1A ATF6 ZBTB7B PITX2 RARA PAX2 IRF7 ETV1 GFI1 SOX21 ZNF740 IKZF1 HSF1 NR3C2 ZNF274 GLIS2 SREBF2 USF1 GLI3 ZNF610 TCF3 MYOG MGA TFAP2B ZNF418 SOX15 SRF POU5F1 TFEC PBX1 PRRX2 FOXK1 PHOX2B SOX2 GSC2 TBX18 ZNF684 LBX2 PPARG VENTX HOXB3 SOX8 ELF2 DMRTC2 ELF3 HES2 TEAD4 TCF7L2 ETS1 ETV7 FOXH1 NFYC RREB1 RARG HOXD12 LHX5 RUNX3 NFIB NR6A1 VEZF1 POU5F1B GSX1 HOXA2 POU3F1 BARHL2 HNF4A PITX3 NHLH2 ESRRA EBF1 TFAP2C POU2F1 SP3 TGIF2LX RXRB MEOX1 PRDM1 IRF3 BCL6 RELB SPIB CEBPA DUXA ZBTB18 ZNF135 NFKB1 SCRT2 BNC2 SMAD3 ETV2 KLF12 KLF7 ZIM3 NKX2-8 MAZ ATOH7 ZSCAN31 TFE3 NOTO ETS2 BACH1 HNF1B ZNF768 TCF4 LHX9 SOX18 TBX1 ATF7 GCM1 OSR2 TEAD3 ZFP14 HOXA4 ETV4 KLF9 GMEB2 JDP2 SP1 TEAD2 STAT1 NFE2 ZNF211 NFATC3 MEF2B TCF12 PAX9 ZNF667 RORA MYOD1 ZNF454 PKNOX1 TFAP2A RXRG ASCL1 ZNF76 ELK3 ISX PATZ1 OLIG1 NR1D1 HIC2 HLF HAND2 EGR4 PAX1 ETV6 BARX1 ZSCAN29 TP53 MEIS2 LHX2 ZBTB6 GRHL1 DLX1 ZNF281 GBX1

Column: pnas.2410830121.sd09.xlsx-DTL1-gene
Genes (224): THAP1 ZNF189 E2F8 NEUROG1 ETV1 PITX2 RBPJ DPRX HLF NFKB2 SOX10 STAT3 BNC2 TEAD1 HOXC9 ETV2 PATZ1 IRF5 NFIC HOXA6 SP5 TFE3 HOXD10 NEUROG2 EGR3 SNAI1 KLF9 NFE2 PAX9 ZNF263 MEIS1 ZIC1 ZNF682 GSC CREB1 E2F3 ALX3 RFX2 GMEB2 JDP2 KLF1 SP3 TBP PPARD POU4F2 MEF2B POU3F3 CEBPB HNF4G EOMES POU2F1 PAX1 KLF17 HSF2 CEBPD KLF11 ZBTB7A ZNF135 SHOX NFIA ZBTB33 CEBPA EGR4 ATF3 TP53 LHX9 XBP1 PAX4 IRF2 JUNB HIC2 ZNF707 HOXA9 TGIF1 STAT1 TBR1 MSANTD3 KLF2 SP4 NEUROD1 BATF3 PITX3 SREBF2 SMAD5 RREB1 GFI1 MZF1 TEAD2 SP9 KLF6 SIX1 NFYA TEAD4 CEBPG IRF9 HAND2 BACH1 RXRG MAZ MYC HOXB13 ELF2 RFX3 ZNF530 HIF1A LIN54 ZKSCAN5 SOX9 ZIM3 RAX2 PITX1 ZNF816 CREM BHLHE23 NFYC RELA TEAD3 RHOXF1 ZNF148 KLF4 ZNF317 DBP TBX4 ZBTB6 HNF1B MEF2C ESRRB FOXC2 USF2 ZBED1 HSF1 ZNF75D CREB3 SMAD3 FOXE1 ISX POU3F4 IRF6 ATF7 POU4F1 POU4F3 HNF4A RELB FOS SIX2 ZNF281 SOX21 ATF2 ZNF274 ZNF85 ZFP14 KLF12 MEF2D DUX4 OTX2 TFAP4 NKX6-1 ESRRA VEZF1 POU5F1B TLX2 ATF4 FOSL1 SRF NFIB KLF10 FIGLA ZNF784 GRHL1 OTX1 EGR1 KLF14 BATF TEF SOX4 POU5F1 ZNF740 RFX1 RXRB CDX2 POU3F1 KLF3 GSC2 LHX2 FOSL2 IRF4 KLF16 PRDM1 ZBED2 NFIL3 ZNF416 ARGFX POU1F1 HSF4 ZNF354C CREB3L4 FOXD2 TFCP2 USF1 CEBPE POU3F2 ZBTB18 ZNF320 TGIF2 KLF7 ZNF282 ZKSCAN3 GABPA POU2F2 NFIX SPIB PLAG1 MAFK SOX12 GBX1 KLF5 PAX5 NRL BACH2 TBX5 POU2F3 SP8 JUN JUND

Column: pnas.2410830121.sd09.xlsx-DTL2-gene
Genes (477): OTX2 PLAGL2 MYBL2 ELF2 E2F2 SREBF1 PITX2 HOXB13 ETV6 ARGFX BHLHE22 SPDEF HNF1B ELF1 NFKB1 RORA BARX1 E2F7 BSX ZNF257 HES5 MEF2B IRF5 FIGLA MYB NR2F6 JUND PAX5 TCF7L2 PRRX1 OLIG1 FEV KLF7 PPARG FOXP2 NFIL3 ZBTB14 RARB RHOXF1 TFDP1 KLF11 JUN HINFP ZBTB26 ZNF530 PKNOX1 TEAD4 CEBPE HNF4G HEY2 TGIF2 FOXP3 RFX2 HEY1 SATB1 MEOX1 PAX9 ZNF449 THRB ELF4 KLF16 SREBF2 ZNF410 ELK1 STAT1 MAFK MEOX2 NHLH1 RARA IRF8 RREB1 FOXI1 EN1 USF1 NR1I3 KLF10 GSX2 TFAP2A CREB1 HOXB5 IRF4 ZNF320 FOXO6 RARG POU2F3 SP2 RXRB CTCF MXI1 HOXB9 ZBED1 KLF4 E2F8 MSANTD3 LBX1 MITF EGR1 GSX1 ETV5 FOXF2 VSX2 GATA1 ETV4 MAZ ZBTB12 PROX1 ETV7 NKX2-5 POU6F1 REL TCF4 ELK4 MYCN SP9 HOXA2 ESR2 ONECUT3 POU4F2 GSC2 FOXA1 KLF13 TCF7L1 ZNF582 POU3F2 ZNF768 RFX5 FOXP1 HOXC13 ZNF417 FOSL2 CEBPA EGR4 MLXIPL NKX2-8 NFYB ZNF263 TEAD2 RFX4 ZBTB7A RUNX3 GATA4 MAFF XBP1 SOX13 PDX1 OVOL1 PBX1 SMAD2 JDP2 CREB3 ONECUT2 HOXD9 BACH2 DMRT3 ETV3 MYF5 HOXC10 SPIC TBR1 ZBTB18 ZBED2 TEAD3 PITX3 ESRRA TBX5 PAX2 ZNF382 PRRX2 NR2F2 CREM CREB3L4 PLAG1 RORC NKX6-3 LMX1B CEBPG GATA2 MGA NFATC4 SOX12 FOXL1 NR5A1 HOXD3 PAX3 BARHL1 TBX20 ZNF416 HES2 BACH1 RELA MEF2A NFKB2 ZNF692 SOX14 FOS EBF3 PAX4 FOXB1 HOXA10 ZIM3 SOX8 TFE3 ETS1 HOXB8 ZNF354A MEIS2 NKX6-1 CDX2 ZNF189 TFEC PHOX2B NR4A2 HES1 GBX2 POU2F1 NFATC3 NR3C1 SOX18 IRF3 BARHL2 TGIF1 ZNF341 KLF3 ZNF354C EBF1 DRGX GABPA EN2 POU2F2 SP3 ASCL1 ZNF8 HOXD12 LMX1A STAT3 FOXA3 FOXO4 NFYC ZNF707 TP53 POU3F4 PAX6 HOXA1 FOXD1 RORB HIC2 NR6A1 POU6F2 POU4F3 NFIX BHLHE23 NEUROG1 ARNT2 GLIS2 TCF3 POU1F1 SNAI2 HIF1A ZNF675 ZNF384 VEZF1 BCL6B HMBOX1 BARX2 IRF2 RXRG FOXC1 JUNB IRF7 SOX2 ZNF701 HOXD11 DPRX SOX9 KLF12 THAP1 BATF3 BATF ZNF143 THRA TBX4 ATF4 NR1D1 RFX1 ZNF135 TBX19 ZFP42 ZNF317 SCRT2 NEUROD1 LHX6 NR4A1 NFIC HOXC8 TBP NR2C2 CEBPD NEUROG2 ZBTB32 TFEB NR1I2 BCL6 ZIC4 ZNF140 NR2C1 SOX4 GFI1 MAF FOXN3 ISX ZNF784 SOX10 ETV1 OLIG3 FOXC2 MNT ZBTB33 KLF15 HLF ESRRB ZNF214 RBPJ MAX ZKSCAN1 TGIF2LX SP4 FOXD2 OSR2 PAX1 FOXG1 HOXC9 FOXE1 FOXD3 SP1 FOXH1 HAND2 ISL2 SRY NR1D2 RFX3 TP73 TBX15 HOXB7 HOXB3 HOXC12 ZNF76 REST TCFL5 ATOH7 PBX2 PPARD POU3F1 MEIS1 HOXA9 TCF21 TEF VAX2 RAX FOXK2 NR2F1 POU5F1 USF2 ERF GRHL1 KLF6 NKX6-2 ZNF211 SHOX PHOX2A IRF9 POU3F3 FOSL1 MYOG HOXA6 HOXA5 ZEB1 TRPS1 ZNF93 IRF6 MIXL1 ZIC5 NRL ZSCAN29 TFCP2 VAX1 EMX2 ZNF574 MTF1 EMX1 CUX1 TCF7 SIX1 GATA6 MAFA ZIC1 ZNF274 EVX1 MEIS3 KLF14 ZKSCAN3 MLX TCF12 NOTO POU5F1B ZNF708 ZKSCAN5 CDX4 HOXB2 LHX5 HOXC11 ZNF610 NFE2 CDX1 TFAP4 ZNF85 FLI1 FOXK1 TEAD1 SP8 HNF1A UNCX ATF2 FERD3L DBP TFAP2C MYBL1 HOXD10 HNF4A EGR3 LHX9 ZBTB7C ZNF75D HSF1 KLF5 BHLHA15 PATZ1 ONECUT1 RUNX2 ESR1 VSX1 EGR2 BNC2 LIN54 SOX15 HESX1 NR3C2 ELF3 TWIST1 ETS2 GRHL2 ZFP57 ATF7 DLX6 ZBTB6 ZNF740 CLOCK ZNF343 HOXD8 MEF2D ZBTB7B FOXA2 NKX2-2 RAX2 NFYA CEBPB PITX1 ZNF684 TFAP2B MYF6 ETV2 HES6 HOXA4 SMAD5 CTCFL ELK3 ATF3 OLIG2

Column: pnas.2410830121.sd09.xlsx-ATL-gene
Genes (312): ATF2 ZNF384 SNAI1 TCF12 PBX2 TBP ESR1 CREB1 FOXC2 SMAD2 CDX1 CUX1 FOXB1 TFAP2A MEF2D HIC2 GFI1 VAX2 ZNF416 FOSL2 ETV5 E2F8 FOXN3 NFIX RBPJ NKX6-1 ELK4 JUND NFYC GCM2 HESX1 ZNF682 TEF MSX1 CREM NKX2-8 SOHLH2 ETV2 HOXA5 HOXB7 RARA JUNB REST SPDEF TBX18 KLF11 IRF9 SP1 BARX1 ASCL1 EN1 ZNF76 TP53 ZNF667 IKZF1 ETV4 FOSL1 FOXG1 ZNF75D HSF2 RORA HOXA9 JDP2 ONECUT1 ATF7 BHLHA15 OLIG1 HLF CREB3 IRF4 ETV7 MSX2 TCF3 MYC SPIB IRF7 IRF2 ELF1 HOXA1 HEY1 MEIS1 NFIA ZKSCAN5 PHOX2B DUX4 NR1I2 ZNF701 JUN IRF5 ZNF211 SRF FOXD3 MEIS2 ZIM3 USF2 NR1D2 PPARG GMEB2 RFX5 PAX1 ZBTB26 IRF8 PAX4 NKX2-2 KLF2 SATB1 ZBTB18 FOXH1 TFEB ZNF257 SP3 PRDM9 TFAP2E ATF3 PKNOX2 KLF1 SPIC THRB HOXC11 POU1F1 TRPS1 ZNF708 ELF2 MAZ KLF16 HOXA4 NFATC3 NR4A1 FOXA3 FOXA2 ZNF707 ATF6 TBX15 BATF3 BATF MXI1 KLF13 NR2C1 E2F3 ZNF549 ZBTB32 OLIG3 RHOXF1 FLI1 SP4 KLF6 SOX15 HAND2 ZNF343 CREB3L4 ZNF418 NR1D1 ZNF136 KLF7 GABPA USF1 POU5F1 ZNF148 ZBTB14 EHF HOXA6 ETV3 NR3C2 NFIL3 SOX10 ZFP42 ZNF382 TFAP4 BNC2 FEV TCF21 RREB1 HOXB13 OTX2 MYOG EBF1 KLF17 ZNF449 ZBTB7A CEBPG KLF4 TBX21 ZNF692 BHLHE22 POU5F1B MYOD1 OLIG2 BHLHE23 KLF14 NRL RELA MGA KLF5 ZNF417 HINFP ZNF675 GRHL1 ZNF528 HOXB5 SNAI2 ZNF274 ZSCAN31 SOX21 SP8 HSF4 EVX1 PBX1 ELF4 FOXD2 MIXL1 NEUROD1 NR5A1 FERD3L FOS NR2F6 NR3C1 OSR1 ZNF354A GCM1 BCL6 TWIST1 SOX9 NKX2-5 ZSCAN29 REL ZNF263 ELK3 MEF2A SNAI3 NEUROG2 GATA4 PROX1 ETV1 ZFP57 SP2 TFAP2C FOXF2 ETS1 NR2C2 ONECUT3 ERF TCF4 MYB EMX2 CREB3L1 ZBTB12 DMRTC2 TFE3 FOXC1 SOX13 GATA1 ZNF324 FOXP2 MEF2C ZNF140 KLF15 STAT3 FOXE1 RELB HEY2 ZNF24 DRGX ZNF530 STAT1 EN2 MZF1 NKX2-3 HOXA2 IRF3 MEF2B SMAD5 MSANTD3 ETS2 EVX2 PRRX2 ZNF85 XBP1 NFIB NFYB SOX8 HES6 PLAGL2 MITF GATA2 ETV6 KLF9 TEAD1 MAFK ELK1 NFYA DLX6 SP5 VAX1 TFAP2B PITX1 BACH2 ESRRA NEUROG1 PDX1 PAX3 NFATC4 HES2 PAX2 ZNF354C NFIC SOX4 NKX2-4 PATZ1 ALX3 RUNX3 ELF3 SOX2

Column: pnas.2410830121.sd09.xlsx-TAL-gene
Genes (370): PDX1 HOXA10 FOXD3 ZNF784 VSX1 PAX1 RFX2 OTX2 KLF1 ZNF701 POU2F2 ZNF582 EHF ZNF384 FLI1 NFIB ETV3 FOXG1 ELF4 TFAP2E KLF10 ATF2 FOXA2 BARX1 HOXD10 BACH2 ZIC1 GLIS3 TCF7L1 TBR1 CREB1 TEF TLX2 TBX5 IRF9 BARHL2 FEV PITX3 NFE2 ZNF682 KLF9 PHOX2A ATF4 CEBPA BCL6B ERF MGA SP4 TBX20 TCF3 IRF6 ZNF282 SRY USF2 THRA YY2 VSX2 ZNF740 ZNF417 PITX1 TFAP2C KLF16 JUN HOXD11 EN1 HOXB5 FOXI1 CTCF HOXA9 SREBF1 ZEB1 TFEC GRHL2 CTCFL ZNF135 TFCP2 USF1 JUNB MEIS1 ZNF454 POU6F2 NFIL3 HNF1B SOX18 DLX1 DRGX ZNF143 HOXD9 E2F8 GLIS2 CDX1 ZBTB33 EN2 CDX2 RREB1 E2F7 MEF2C HOXB9 POU3F3 POU5F1B HEY2 HNF4G TEAD1 PRRX2 ZNF341 ZNF8 MAF HOXB6 TCF21 HOXB2 CUX2 NFIX KLF15 TBX2 JDP2 ZIM3 ZFP14 TCF7 FOXN3 ATF3 ZBED2 ESRRA PHOX2B IRF3 MAZ BARHL1 THRB PLAG1 STAT3 EMX1 MSX2 NR6A1 ZBTB18 PRDM1 HOXC13 NFIC ZNF610 SP3 HOXD12 MAFF POU3F4 ETV4 HOXA2 ZNF320 MNT KLF6 RARA MSANTD3 ARNT2 ELK1 EGR3 KLF5 POU4F3 ETV5 ZKSCAN1 E2F1 CDX4 LBX2 GLIS1 ZNF343 TCF7L2 POU2F1 NKX6-3 RFX7 ELF2 TEAD3 ETV2 FOXP3 ZNF652 TWIST1 KLF12 SPIB SOX10 GRHL1 NR5A1 BHLHE41 ATF7 ZIC4 SOX8 HOXC12 SOX21 LHX2 HINFP FOXF2 MSX1 TFEB GFI1 RXRB ZNF148 SATB1 ZBTB14 DMRTA2 IRF7 ZNF667 ZNF140 NKX2-2 RXRG TCF12 BATF KLF3 POU5F1 KLF7 KLF11 FOXP2 HNF4A FERD3L IRF4 RUNX2 KLF13 BSX SPIC VAX2 ZIC5 CREM SOX9 TFE3 ZNF460 NHLH2 FOXC1 HOXC10 HOXA1 VEZF1 MAX TFAP2A HLF RFX5 HOXB13 TCF4 BHLHE40 MNX1 BATF3 PAX2 LIN54 ELK4 ZSCAN31 ZBTB7A PAX9 FOXL1 TCFL5 TEAD2 DBP ONECUT3 BACH1 PRDM9 ZNF354A FOXA3 POU3F2 NFATC3 PATZ1 NFYC TBX15 MEF2B FOSL1 SNAI2 PPARD ZNF574 RAX FOXO4 E2F6 E2F4 NFYB RFX3 SPDEF EGR4 NRL TBX4 KLF2 FOXO6 FOSL2 IRF2 FOXP1 KLF4 FOXA1 RBPJ TFAP2B RORA ZNF76 JUND EVX2 HOXC11 TEAD4 VAX1 SP5 POU1F1 GCM1 ZFP57 ZBTB7B TBXT CREB3L4 SHOX HNF1A TBX3 RFX4 ZNF707 POU4F2 NFATC4 SP9 POU4F1 FOXE1 MEF2D ELK3 MLXIPL SP1 FOXK2 IRF8 HOXD3 ONECUT1 RFX1 ZKSCAN5 GCM2 PROP1 ZNF281 ZFP42 ZNF530 ZNF257 FOXD2 HES6 MAFA ETV7 NR2F1 EGR2 POU2F3 EMX2 KLF17 NR2F2 FOS ZNF93 STAT1 POU3F1 MEF2A MYC MLX BNC2 OVOL2 MITF DMRTA1 SP8 MAFK BCL6 SOX2 DLX6 ESRRB ESX1 DMRTC2 ALX3 EGR1 FOXC2 NR2C2 ASCL1 NR1I3 MEIS2 FIGLA ETS1 ETV6 GSX2 HEY1 E2F2 SOX15 NFYA IRF5 HOXA5 ZBTB7C FOXB1 SP2 RHOXF1 SREBF2 TFDP1 HES1 ETS2 KLF14

Column: pnas.2410830121.sd09.xlsx-DCT-gene
Genes (284): KLF11 FIGLA ZKSCAN5 EVX1 HES2 ZNF574 PLAG1 FOXK1 KLF10 ZNF682 IRF2 ELF3 ETV6 RHOXF1 SREBF1 POU5F1B CDX2 RFX7 BHLHE41 KLF12 GMEB2 NR2C2 ONECUT3 FOXB1 PLAGL2 RARB KLF13 KLF14 ZNF143 TCF21 EGR2 SP3 JDP2 RFX5 GLIS2 SPIB RXRB SOX13 FOXP3 KLF9 SP9 HOXD9 YY2 SOX10 ETV1 ETS1 TFE3 ZNF528 ZBTB14 GLI3 HOXD3 ETV3 IRF8 SREBF2 ZNF85 ZKSCAN1 ZIC4 RFX1 SOX15 TBX19 FOXL1 RUNX3 FOXD3 FOXK2 KLF15 ZNF320 E2F8 JUNB HOXD8 GLIS3 GATA1 MNT IRF7 HINFP IKZF1 OSR2 ZBTB12 EGR1 TFEB FLI1 KLF7 DLX6 ESRRB SP2 ZNF324 RFX4 VSX2 USF1 MEIS2 NR2F2 POU3F2 NEUROG2 PBX2 NOTO ATF2 TFEC ZBED2 ZSCAN31 ATF7 MAFA MAF HESX1 ELK3 FOXO4 FERD3L GLIS1 NKX6-3 BHLHE40 ZNF257 EHF ETV2 GABPA SOX2 STAT3 IRF4 FOXP2 DBP TEAD1 GATA4 CTCF ZNF93 ZNF343 HEY1 ZNF354A ZNF331 TBX20 HOXC9 TCFL5 SP1 NFATC3 MYC ZNF384 HOXB2 TCF12 NFIA KLF6 HLF THRA ZNF135 TEAD3 ELF1 TFAP2C NFYA ATF3 CTCFL ETV4 SNAI1 GATA6 RUNX2 ELK4 ZNF75D ZNF354C JUN TFDP1 ZNF669 CUX2 HOXD11 ZKSCAN3 TEAD4 HOXA2 ESRRA KLF2 ZIM3 ZFP42 ETV7 HOXB13 HOXB3 ZIC1 EMX1 FOS FOXC2 FOXA3 IRF5 CUX1 KLF17 JUND SOX9 ERF CREB1 BACH2 LIN54 SPDEF GBX1 ALX3 SPIC ZFP14 USF2 MYF5 MEIS1 POU3F1 MLX ZNF410 HOXB8 RARA STAT1 MITF RFX3 FOXO6 TCF7L2 HNF1A DLX1 ELK1 HOXC10 MYOG KLF3 ZBTB7A RFX2 HNF1B TCF7L1 EGR4 NFYC TCF7 ZNF652 CREM ZNF211 OVOL1 IRF3 POU3F3 POU3F4 ZNF768 FOXC1 CDX4 NR1I3 FOXI1 VSX1 PHOX2B MLXIPL ZNF610 EN1 SOX4 HOXA10 MEF2A MAFF GATA2 SP8 EGR3 MEF2C DMRTA2 ELF2 SATB1 ELF4 NRL TRPS1 TEF HOXB9 ZNF140 BSX HEY2 ZNF460 ZNF76 MSANTD3 E2F3 ZBTB7C ARNT2 ZNF382 SOX8 NR6A1 PRRX2 BCL6B ZNF8 ZBTB33 ZIC5 NFE2 ETS2 CREB3 ONECUT1 NFIL3 ETV5 FOXD1 TFAP2A NFYB NEUROD1 NKX2-2 TEAD2 OVOL2 SP4 E2F6 CDX1 FEV ASCL1 RBPJ HOXB5 DMRTC2 CREB3L4

Column: pnas.2410830121.sd09.xlsx-CNT-gene
Genes (349): PHOX2B KLF3 ELK4 BACH1 USF2 ZIM3 PROP1 TFDP1 HOXD10 EMX2 ZNF610 PRDM9 MEIS1 BHLHE22 RAX2 POU3F3 POU5F1B NR2C2 ESRRA MLX FEV PHOX2A RARB RARG ESR2 HOXD9 GABPA CEBPA SOX2 GLIS2 HEY2 CTCF NKX6-1 UNCX ELK1 TEAD2 HOXA9 ZNF707 ZNF263 VSX1 ZNF354C ESRRB HOXD12 HOXD11 SP4 FOXP3 ONECUT3 KLF10 PLAG1 KLF13 ZNF530 ETV2 NR6A1 HOXA7 SATB1 USF1 ZFP14 SOX4 GATA1 NFKB2 RBPJ GSX1 SOX10 POU3F1 ELF2 ATF3 LBX2 DUXA FOXA3 ZNF331 SP9 TBXT TGIF2 PDX1 PBX2 BCL6B HOXC11 PRDM1 FOXF2 HEY1 TEAD1 SHOX BARHL2 KLF16 POU3F2 PATZ1 POU4F2 NFIL3 POU6F2 HOXB9 MAFF GATA2 ARGFX ZNF708 PAX4 ZNF16 NR2F2 NFATC3 RXRG ZIC5 FERD3L BATF3 IRF3 POU1F1 SIX1 SOX8 MSX1 HOXA6 JUND RORB MYC ZNF148 FOS TBP SIX2 BATF EGR4 HOXC12 BHLHE40 FOXI1 IRF7 VSX2 MSANTD3 SOX18 PROX1 SPIB ETV7 SPDEF POU4F3 TEF LIN54 LHX2 BACH2 EVX2 TFEC TFAP2A FOXP2 NFYB ZBTB33 HOXB3 TP73 POU3F4 ZNF454 NFYC ZNF257 NOTO DBP ZNF75D EGR1 ZNF93 RXRB FOXO4 MITF CREB1 TFEB CUX2 FOXE1 CREB3 GLIS3 ATF2 TFE3 IRF8 FOXA2 ERF ZNF281 THRA E2F6 IKZF1 STAT1 SP3 PAX2 EGR3 IRF2 TFAP2C ZBTB7A HMBOX1 NFE2 POU2F2 MXI1 PRRX1 KLF5 TFAP2E NFATC4 NFIX ARNT2 VAX2 TCF7 GCM2 ZFP57 HNF1B EGR2 ISL2 RAX NFIB ETV5 HOXB6 PRRX2 ETV6 DMRTA1 MEF2C ZIC4 FOXD2 FOXC2 CEBPD SREBF2 RARA ZNF740 ZNF460 KLF11 ZNF701 FOSL1 GMEB2 EVX1 SP1 TCF21 MYB NR2C1 SOX9 ATF7 THRB NR4A1 FOXA1 NHLH1 ZNF189 MLXIPL SP2 HOXA10 NR5A1 SRY FOXO6 SOX21 HOXB13 MYBL1 NKX6-2 POU4F1 NR4A2 DMRTA2 ZNF410 MEOX2 FOSL2 SOX15 BCL6 OSR2 POU2F3 TCFL5 MTF1 LBX1 CDX4 NR1I2 NKX6-3 HESX1 HNF1A JUN TP63 MNT ZNF343 CREB3L4 ZNF667 ZNF135 NFIC FOXP1 POU2F1 SOX13 SP8 KLF14 VAX1 BNC2 PKNOX2 DRGX SP5 ETS2 HOXB7 ZNF136 NR2F1 NR3C1 GATA4 NFYA ELF4 ETS1 KLF6 ZNF143 KLF9 MEIS2 RORA LMX1A HLF ELK3 CDX1 LMX1B ZNF76 FOXC1 RORC FOXL1 TCF7L1 MIXL1 CUX1 FOXB1 GATA5 BHLHE41 MEF2A KLF12 CREM ESX1 ZIC1 ZNF384 JUNB MEIS3 EN2 FOXN3 SPIC DLX6 LHX9 TEAD4 HOXC10 TEAD3 MYOG BSX CDX2 ZNF354A KLF15 MYF5 ZNF418 TGIF2LX POU5F1 STAT3 TFAP2B PAX9 FOXK1 ONECUT1 TGIF2LY ZBTB14 HOXC9 PAX1 JDP2 MSX2 KLF7 E2F1 ZKSCAN3 ETV4 BARHL1 TBX19 FOXG1 ETV3 ZBTB32 ASCL1 MNX1 NR3C2 ISX FOXD3

Column: pnas.2410830121.sd09.xlsx-PC1-gene
Genes (195): BACH1 TEAD4 MYC ZNF281 MSX1 SOX8 CEBPD ZNF76 MAX GMEB2 HOXB8 SOX14 TFAP2C REL KLF11 NKX2-8 ATF2 SOX4 NFE2 BATF3 ELF1 JUND JUN HOXD8 HOXA7 HES6 KLF1 TFAP2B HSF4 NR6A1 ETV2 NKX6-1 NFATC3 FOSL2 ARNT2 HOXC8 SRF NFIX CREB3L4 KLF2 ISL2 SCRT2 SOX15 RAX CREM BATF TBP YY2 CEBPG POU4F2 NFIA BHLHE40 SOX21 ESRRB GBX2 SREBF1 PRRX2 ALX3 CREB3 HEY1 SNAI1 CREB3L1 RORB ATF3 POU2F2 HLF TEF BHLHE41 MITF TEAD3 GLIS2 MSX2 VAX1 ZNF143 ZNF85 DLX1 POU3F1 SOHLH2 HEY2 HOXB3 ZBTB26 SP3 NEUROG1 SREBF2 ZNF530 FOSL1 ZNF93 TFEC SMAD3 BARX2 MEF2C EHF FOS EGR4 ZNF214 MNX1 BSX USF1 CEBPA USF2 HESX1 POU4F3 POU4F1 BNC2 HIC2 ZNF189 PRDM9 GBX1 TP53 VSX2 HOXD9 NR2F2 SIX2 ZBED1 ELF3 NFYB HES7 GATA6 SIX1 SNAI2 PRDM1 POU2F3 SNAI3 MAFK TCF7L1 MLX MZF1 ATF4 TEAD1 NFYA PAX2 KLF4 ATF6 JDP2 TFEB CTCFL MLXIPL LMX1B SOX10 TFCP2 MNT SOX2 GATA2 NFIB POU5F1 VENTX HSF1 HOXC4 NFIC DMRT3 GATA4 TEAD2 TCF4 POU2F1 ATF7 TFE3 ESRRA TRPS1 LHX2 NFIL3 RELA SHOX LBX1 HNF1A VEZF1 EBF3 HOXB6 KLF9 NKX6-2 MAZ MEF2B SOX13 MEF2A PAX1 MYCN VSX1 GLIS3 HNF1B BACH2 LBX2 JUNB PAX3 MEF2D ZNF416 CEBPE DBP PAX9 ZBTB33 ZNF682 POU3F4 CREB1 PAX5 CTCF HOXC13 NFYC

Column: pnas.2410830121.sd09.xlsx-PC2-gene
Genes (294): ZNF416 NEUROD1 TCF3 NFYB SREBF1 HOXB9 GRHL1 KLF10 BCL6 HOXA7 HOXC4 IRF2 TEF HIF1A FOXA2 ATOH7 MXI1 EHF ETV4 POU6F1 ELF2 NFKB1 MEF2B NFIX MEF2A MEF2D FOXP3 TFDP1 LMX1B ZNF675 MEOX2 MSC HNF4G ZNF549 HES7 MEOX1 DMRTA1 ZNF684 ZNF680 MAFK BARHL2 ZEB1 ETS1 POU1F1 FOXP1 HOXA5 SIX1 CTCFL HLF BATF3 SOX8 RFX5 HOXC9 OSR1 ETV6 GATA5 TBX5 DUXA OLIG3 SNAI3 RFX3 ELF3 PAX9 TFAP2C REST IRF9 USF1 MLXIPL HOXA1 SOX10 HSF1 RFX1 HSF4 PAX1 ETS2 SRF GFI1 ATF7 HEY2 FOXA3 ZNF610 HOXB3 OVOL1 HOXD11 GSC2 FOXA1 ZBTB7A ETV2 RFX2 SIX2 GATA6 ETV1 KLF3 MYC FOXL1 SNAI1 NFIL3 KLF12 TFAP2B SOX21 PROP1 ZNF582 KLF5 TFE3 NKX6-1 HEY1 ATF3 PAX3 ATF2 ASCL1 E2F6 ELF1 ZIC4 DPRX FOSL2 ZBTB18 ZBTB6 ETV3 NFATC4 SCRT1 NR4A1 ZNF384 SP2 IRF8 MAFA ZNF274 HOXC10 LMX1A CEBPB HOXD4 TBX4 MEIS1 ZIC1 KLF6 DBP ELK3 ELK1 SP1 ZBTB32 GSC MLX HINFP SOX18 RHOXF1 POU3F1 HNF4A MEIS2 ZNF317 KLF11 TFCP2 INSM1 ARNT2 NEUROG2 BHLHE22 SPDEF PLAGL2 ZNF148 PKNOX2 USF2 ELF4 FOXO4 GSX1 BHLHA15 SP9 TFAP4 ZBTB33 MAFF RBPJ MAX BACH2 ZNF263 ZBED2 SP3 PAX6 TRPS1 GLIS3 TFEB FOXI1 HOXB4 BNC2 BHLHE40 HMBOX1 RARA RXRG GATA1 CREB3L4 NR6A1 GATA2 TCF21 TCFL5 BHLHE41 PPARD TEAD1 ZNF667 NFYC TCF4 ETV7 HOXD10 ZNF530 BARX1 BATF NR1D2 SPIC GCM2 IRF4 POU5F1B PBX2 SREBF2 NFYA SOX14 MAF TEAD4 STAT3 NFKB2 E2F7 CTCF SP4 NR2F1 POU4F1 RFX4 NR1D1 SNAI2 ZNF708 ZIC5 ZNF76 BARX2 HOXA4 GRHL2 POU3F4 IRF7 ZFP42 GMEB2 MEF2C POU2F3 TFAP2A TFEC KLF7 ZNF143 YY2 ZNF331 ZNF16 TP53 POU4F3 ESR2 RXRB TP63 FOXK2 HOXC11 OLIG2 DMRTA2 MYBL1 KLF15 TEAD3 NHLH2 RARB ZNF460 SRY ZNF816 ELK4 TCF7L1 SMAD2 FOXO6 FLI1 SOX15 MYF6 GABPA MYCN PBX1 MITF THRB JDP2 NRL CREB1 FIGLA ZNF707 CDX2 ERF NR2C2 THAP1 ETV5 GATA4 HNF1A FOS POU2F2 MYF5 POU3F2 POU4F2 IKZF1 SOX9 PKNOX1 FEV HNF1B NFATC3 NR1I2

Column: pnas.2410830121.sd09.xlsx-URO-gene
Genes (437): BATF CEBPD GCM2 DMRTA1 TFDP1 LMX1A EGR1 ELK3 NKX2-8 TEAD4 NHLH2 DUXA MSC NR6A1 FOXP1 ZNF282 PRDM1 PITX3 BSX PAX3 FOXK1 CTCF TBX1 RARG TLX2 MYF5 MAX LBX2 FOSL2 CEBPB ZNF669 EGR3 KLF16 CDX4 MYBL2 ASCL1 CREB3L1 HOXA5 RAX EVX1 ATOH7 KLF5 EMX2 GSX1 TEAD2 MSX1 RFX1 PITX2 KLF14 NR1D1 FIGLA SIX2 ZBTB33 LBX1 FOXD1 ZNF148 ZBTB18 SREBF1 ZSCAN4 DPRX BHLHE41 NFYA TFAP2B HOXD3 OLIG3 ETV7 HAND2 FLI1 CDX1 NEUROG1 FOXA2 RARB E2F6 GLIS3 NRL ETV5 PRRX2 CEBPA ZKSCAN5 ZNF76 SP8 PRRX1 SOX12 KLF1 IRF7 FOXG1 BACH1 OVOL2 ESR1 TGIF1 NEUROG2 NFYB NOTO DLX6 POU4F1 LHX6 RAX2 E2F3 ARNT2 ZNF410 HOXA7 DRGX RFX2 ARGFX HOXA10 GSC2 TCF7L1 ELK4 DMRT3 HMBOX1 BCL6B ZBTB6 POU4F3 ZNF652 TGIF2LX ETS2 HOXA4 TBX21 IRF5 SOX10 ZNF16 TBX4 ERF NEUROD1 SHOX HOXB4 ZNF136 POU3F3 NR2C1 HES6 FOXD3 LHX9 NKX2-4 SPDEF HEY1 ELF3 INSM1 TP53 TFEB ATF2 HINFP ZNF354C SP1 ZBTB7A KLF10 ZNF8 NR1D2 OTX1 POU1F1 IRF8 TBR1 NFKB2 FOS SPIB HOXC11 BARX2 TEAD3 NR2F6 TCFL5 THRB RUNX2 FOXO6 KLF12 PAX1 IRF4 GATA4 HOXA6 ETV2 KLF15 HEY2 FOSL1 EBF1 ISL2 GBX1 HOXB3 TEF KLF7 GLI3 VAX1 CEBPE NFATC3 DMRTA2 ZBTB7C MXI1 TBX3 OLIG1 HES5 ZNF768 ZNF24 ZNF528 RXRG KLF13 RARA MSANTD3 FOXP2 HOXB6 MEIS1 TFAP2C RELA HIC2 ZBTB14 ETS1 TBX5 PITX1 TCF7 PKNOX2 ELK1 UNCX IKZF1 MAF SPIC CTCFL DBP NFE2 ZBED2 DMRTC2 ZNF214 FOXC1 EGR2 TBX15 GRHL1 NFKB1 IRF3 ZFP42 HOXB2 BARX1 NFIL3 SOX2 KLF6 NR3C2 ESRRB MAFF KLF4 BHLHA15 CREB3 ONECUT3 VEZF1 HNF4A PPARG IRF2 OLIG2 SOX4 BACH2 TWIST1 SOX13 EHF JUN SRY FOXI1 SOX14 GATA2 MYCN ZNF549 KLF3 HIF1A POU6F1 E2F1 LHX2 CREB1 ETV1 HOXB8 LHX5 FOXE1 ELF1 NKX2-5 HOXD8 SP4 ZNF416 ZEB1 ZNF211 THAP1 POU3F4 BHLHE22 MYB LIN54 BHLHE40 CUX2 ELF2 TRPS1 EOMES RREB1 BARHL1 MAFK NFYC HOXD9 FOXC2 NR2F1 ZBTB26 TCF7L2 ZNF140 BHLHE23 BATF3 TBX18 MEF2A OTX2 ZNF143 PDX1 POU2F3 NR3C1 POU5F1B NFIB TCF21 POU4F2 ATF6 HOXC4 FOXD2 FOXB1 ZNF317 KLF2 BARHL2 ZNF667 JUNB MGA GLIS2 NR4A1 ZNF417 MEOX1 FOXK2 TFCP2 MEF2D RORA ZNF274 EMX1 NR2F2 REST FOXF2 MEF2C SCRT2 RELB TFAP2A RUNX3 ETV6 ZNF680 TP73 EGR4 GMEB2 THRA MEOX2 JDP2 NR5A1 BNC2 RHOXF1 ZNF684 LMX1B MTF1 ZNF784 TBXT RORB TBP TP63 NR1I3 HNF1B JUND FOXH1 ZNF675 GABPA OVOL1 ISX SCRT1 ZNF331 ATF3 MEF2B PBX1 HNF1A FOXN3 TGIF2 IRF9 MNX1 FOXL1 ZNF530 ZNF454 TBX2 ELF4 FOXA1 PAX9 ZKSCAN1 FOXP3 RFX7 MAFA NFATC4 NR4A2 HOXD4 GATA5 GATA6 ZNF610 ZNF816 IRF6 RFX4 CREB3L4 ZBTB12 PROP1 CEBPG MYOG HOXB7 HES2 KLF11 NR1I2 HNF4G ZNF263 PHOX2B KLF9 ESR2 ESRRA ETV3 GRHL2 EN2 ETV4 NFIC NKX2-3 ZNF701 FOXA3 PATZ1 GLIS1 VAX2 PPARD FOXO4 TFAP4 FEV TEAD1 RFX5 FERD3L HLF SP2 ZNF460 SP3 NR2C2 E2F7 SP9 PAX2 ONECUT1 MYBL1 NFIX RXRB RFX3 SOHLH2 E2F4 REL

Column: pnas.2410830121.sd09.xlsx-ICA-gene
Genes (340): TFAP2A ETV5 HNF1B OVOL1 SP4 CTCFL GLI3 CUX2 ETS2 SOX13 PBX1 DMRT3 MAZ SOX14 NFIL3 MEIS1 PDX1 SOX9 DBP POU1F1 PKNOX1 ZKSCAN1 ZNF417 FOSL1 ZNF768 SP1 ETV4 BNC2 DUXA SOX15 HOXD12 PHOX2B ZNF574 GATA1 SOX12 ZBTB7C GLIS3 BACH1 ZNF211 CEBPA SOX18 TBX20 HOXA6 ZNF354A ZNF707 GATA5 CREM ZNF354C GLIS2 RORA PATZ1 ZBTB7A KLF16 KLF5 YY2 BHLHE41 ZNF669 ZNF93 NR2F2 ISL2 HOXD11 NKX2-2 ELF4 SIX2 ZBED1 CTCF ZIC4 POU6F2 ZNF652 KLF14 NFYA PROX1 FOXH1 RELB HOXB13 TBX2 POU3F2 ESRRA MEIS2 ZNF675 HOXC8 KLF7 MYBL1 MNX1 TBX21 SATB1 ATF3 POU4F1 TBX15 TEAD3 MYBL2 ZNF610 PBX2 KLF6 ZNF708 VAX1 TFEC ETV6 EBF3 ZNF76 RARB EGR2 MLXIPL MITF E2F6 NR2F1 NFIB INSM1 FOXP2 VEZF1 DMRTC2 TCFL5 NR2C2 BHLHE40 ZIC5 OLIG3 TCF4 ZNF135 LIN54 LMX1A ZIM3 POU3F3 MGA ZNF257 FEV OLIG2 PRDM9 KLF11 ONECUT1 FLI1 HLF ZSCAN4 DMRTA2 GFI1 GABPA KLF3 E2F8 RFX2 USF1 PAX1 BACH2 ESR2 PAX2 VAX2 HES1 STAT1 ZNF320 DRGX HOXB6 HSF2 MYB ONECUT2 NR6A1 JUNB MEF2D ZNF530 KLF17 CEBPG EGR4 CREB3L4 ONECUT3 CUX1 ARNT2 TBX1 USF2 BCL6B HOXA1 ELK1 IRF7 HOXA10 ZIC1 PROP1 ESRRB FOXG1 MLX MTF1 SP3 SP9 NFYC GATA6 NFE2 E2F3 ZNF143 SP2 MAFF PAX9 HOXC12 BARHL2 TCF12 ZNF281 NFIX KLF2 FOS EGR1 BSX HSF4 MYOG EBF1 NR5A1 RBPJ RORB GRHL1 TEAD4 FOXN3 RREB1 KLF4 ASCL1 KLF9 ETV3 BATF3 MEOX2 GATA2 SNAI2 SPDEF RFX5 THAP1 ZBTB18 TBP HIF1A OSR2 BHLHE22 POU2F3 TBX5 ZNF460 FIGLA KLF1 SP8 MSANTD3 NHLH1 ZNF549 KLF13 KLF10 RFX3 TEAD2 ZNF528 SOX2 JUN GSC2 PLAG1 DMRTA1 TBX4 ELK3 KLF12 ZNF740 SOX10 NRL SP5 ETV2 REST HOXB9 SIX1 ZNF667 RUNX3 TFAP2B ZNF343 RARA BHLHE23 ZNF384 ZBTB7B THRB TEF ZNF418 TFE3 HOXD9 PHOX2A ZNF148 POU5F1 FOXD3 NKX2-8 OVOL2 NEUROG2 HSF1 SREBF2 ZBTB33 TFDP1 HOXB7 TWIST1 FOSL2 TRPS1 SNAI1 HINFP ZNF410 JUND BCL6 CDX2 ZSCAN31 ZNF416 HES5 ZNF382 ELF2 TP63 IKZF1 ATF2 NFYB ZFP42 MEIS3 IRF5 RFX4 KLF15 TFAP2C RFX1 ZNF189 NFIC ZBTB14 CDX4 PAX3 JDP2 MAFA SOX4 ZNF454 ZNF784 ZNF136 ETS1 TEAD1 POU4F3 NKX2-5 ELK4 THRA ERF TFEB MZF1 HOXC11 POU2F1 ZNF8 HOXA4 FOXK1 ETV1 GCM1 POU6F1 HNF1A GLIS1 NR2C1 BATF ATF7 MEF2B EN2 GSX2 TCF3 RUNX2 SOX8

Column: pnas.2410830121.sd09.xlsx-ICB-gene
Genes (230): ZIM3 MAFF NFKB1 ZBTB7B GCM2 SNAI2 ZNF354A TBP TCF7L1 EGR2 HOXA10 RARA NR1I3 GATA6 NFATC3 TFAP2A PBX2 GMEB2 MSC NFIL3 NFYC CREM SOX21 PAX9 THAP1 ETV3 TFAP2B POU5F1B ZBTB7A FOXE1 POU3F2 PITX2 MEIS2 POU2F1 ELK4 TCF7 BCL6B HES1 POU2F3 ATF2 STAT1 ZNF449 BARHL1 NR2C2 ZNF148 CEBPD NFIC CREB3L4 FOXG1 NHLH1 FOXN3 HOXC8 FOXP2 BNC2 TFAP2C PROX1 NR2C1 GATA5 NFYB PAX3 TEAD2 HOXA9 MEF2B ZNF281 FOXC1 FOXD3 SCRT2 YY2 BATF FOXP1 CEBPG FIGLA SNAI3 FOXA1 SCRT1 ELF1 VSX1 MYF6 HOXA1 GATA2 HLF MEF2C PAX2 FOXF2 ZBTB32 MYCN ZNF418 DMRTA2 MNT TCF4 GRHL2 FOXL1 USF2 NHLH2 LBX1 ZNF416 HOXB8 LHX2 MYB BATF3 FOXI1 STAT3 TEAD4 HOXA5 POU3F4 GATA1 FOXK1 BACH1 NR4A2 MEIS1 ZNF8 PAX1 FOXA2 SNAI1 MYBL1 CDX4 E2F2 ZNF680 FOXA3 FOSL1 ESRRA NKX2-2 FOXC2 SOX4 GABPA CTCF NKX2-4 SREBF1 HOXD8 TP73 NFYA HES6 ONECUT3 FOXD2 ETV6 ZNF331 KLF17 ZKSCAN1 OSR2 PRRX2 ZBTB7C TCF12 JUNB ZNF549 MYOD1 ZBTB33 FOXH1 FOXD1 POU3F3 ZEB1 JDP2 NKX2-8 ASCL1 HOXB6 FOXK2 POU3F1 TEF ZNF324 MYBL2 DLX1 ONECUT1 VSX2 ZNF354C FOXP3 DMRTC2 SIX1 NFIA TCF7L2 SOHLH2 TCF3 GLIS2 ESRRB SP5 FOXO4 MSX1 FOS FOXB1 ATF3 NR4A1 TEAD1 SIX2 CTCFL XBP1 GLIS3 PKNOX2 NR6A1 ZNF382 CREB1 ZNF692 ZNF341 DMRTA1 ZBTB12 GCM1 JUND TEAD3 IKZF1 POU5F1 NR2F1 DBP NFE2 POU1F1 REL ETV1 HOXD9 MEF2D BACH2 OTX2 TRPS1 POU4F1 ZBTB18 ATF7 ISL2 FOSL2 TFCP2 ZNF76 POU2F2 TCFL5 RFX5 GATA4 HNF1A HMBOX1 GRHL1 CEBPA JUN FOXO6 CREB3 E2F7 MEF2A BCL6 MXI1
